Gene lists read by software from the paper's tables and supplementary files (Rummagene). Names were converted to human gene symbols, whatever the organism studied; row order is not kept.

Genes (2216): AAGAB AAK1 AAMDC ABCC1 ABCC5 ABCG1 ABHD12 ABHD17C ABHD18 ABHD2 ABHD6 ABL2 ABTB1 ABTB2 ACAD9 ACCS ACOT7 ACP5 ACSL3 ACSS2 ACTB ACTL6A ACTR1A ACVRL1 ACYP1 ADA ADAM10 ADAM12 ADAM17 ADAM28 ADAM9 ADAMDEC1 ADAMTSL4 ADARB1 ADCK1 ADCY3 ADCY4 ADD2 ADGRE1 ADGRE2 ADGRG1 ADISSP ADM ADORA2A ADPGK ADPRH ADSS2 AEN AFG2B AGPAT1 AGTPBP1 AHI1 AHSA1 AIG1 AIM2 AK1 AK2 AK8 AKAP10 AKAP3 AKR1B1 AKR1C1 AKR1C2 ALDH1A1 ALDH3A2 ALG10B ALK ALOX15B ALOX5AP AMD1 AMDHD1 AMT AMZ1 ANGEL1 ANGPTL4 ANGPTL6 ANK1 ANKDD1A ANKFY1 ANKRD1 ANKRD22 ANKRD28 ANKRD34B ANKRD36 ANP32B ANP32E ANPEP ANTXR2 ANXA1 ANXA11 ANXA2R ANXA4 ANXA6 AOAH AOC1 AOX1 AP3B1 AP3S1 AP3S2 AP4E1 AP4M1 APBB3 APCDD1 APEH APH1B APIP APOC1 APOE APOL2 APOL3 APOM APTX ARFGAP3 ARFGEF2 ARHGAP12 ARHGAP15 ARHGAP19 ARHGAP22 ARHGAP24 ARHGAP27 ARHGAP31 ARHGEF17 ARHGEF19 ARHGEF3 ARHGEF7 ARID1A ARID3B ARID5A ARL17A ARL17B ARMC10 ARNT ARPC1B ARPC2 ARPC3 ARPC5 ARPIN ARPP19 ARSA ARTN ASAH1 ASAP1 ASCC2 ASL ASNSD1 ATAD1 ATF1 ATF5 ATF6 ATG16L1 ATG7 ATOH8 ATP10A ATP13A1 ATP23 ATP5F1A ATP5IF1 ATP5MC1 ATP5MC3 ATP5MJ ATP5MK ATP6V1A ATP6V1E2 ATP6V1G1 ATP8B4 ATRN AVL9 AXIN1 B3GALNT2 B3GNT5 B4GALT1 BAALC BABAM1 BAG3 BAG5 BAIAP2L1 BATF BATF3 BAX BAZ2B BBS2 BCAP29 BCAS4 BCAT1 BCL2 BCL2L11 BCR BEAN1 BIRC3 BIRC7 BLOC1S2 BLOC1S3 BLTP3A BLVRA BLVRB BMP1 BMP2K BMP6 BMP8A BNC2 BORCS7 BPGM BPIFA1 BRI3 BRK1 BROX BSCL2 BST1 BST2 BTBD1 BTF3L4 BTG3 BTN2A1 BTN2A2 BTN3A1 BTN3A3 C11orf42 C11orf58 C12orf43 C15orf61 C17orf100 C17orf67 C18orf32 C1QTNF4 C1orf122 C1orf21 C21orf91 C22orf42 C2CD4A C2CD4B C2orf80 C5 C7orf25 C9orf72 CAB39L CALHM5 CALHM6 CALM3 CALML4 CAMK2A CAMK2D CAMKK2 CAMKMT CAMTA2 CAPG CAPZB CARD10 CARD16 CARD19 CASP1 CASP10 CASP3 CASP4 CASP7 CASP9 CAST CASTOR1 CAT CAVIN3 CBR1 CBR3 CBS CBY1 CC2D1B CCDC127 CCDC136 CCDC142 CCDC154 CCDC157 CCDC163 CCDC24 CCDC50 CCDC6 CCDC8 CCDC81 CCDC9 CCDC91 CCL13 CCNA1 CCNE2 CCR1 CCR2 CCR3 CCR5 CCSER2 CCT8 CD109 CD14 CD151 CD164 CD200R1 CD207 CD300C CD302 CD33 CD37 CD38 CD40 CD47 CD48 CD5 CD52 CD55 CD59 CD80 CD83 CD84 CD9 CD93 CDA CDC14A CDC20B CDC25A CDC25B CDC42BPA CDC50A CDCA7 CDCP1 CDH23 CDK10 CDK5RAP3 CDPF1 CDRT4 CELA1 CEMIP2 CENPA CENPB CENPP CENPU CEP170 CEP19 CEP350 CEP85 CERS2 CERS5 CERS6 CES1 CFAP410 CFDP1 CFLAR CGAS CH25H CHCHD3 CHI3L1 CHMP2B CHMP4B CHPT1 CHRNA7 CHST13 CHSY1 CIITA CISD1 CISD2 CITED4 CKB CLCA2 CLCN7 CLDN23 CLDND1 CLEC12A CLEC12B CLEC1A CLEC1B CLEC2B CLEC2D CLEC3B CLEC4D CLEC4E CLEC4F CLEC6A CLEC7A CLIC4 CLINT1 CLIP4 CLN3 CLN5 CLN6 CLN8 CLNS1A CLP1 CLYBL CMSS1 CMTM3 CMTM7 CNIH4 CNNM2 CNTRL COA1 COA6 COG4 COG6 COIL COLEC12 COLQ COMMD7 COMT COP1 COPS6 COPS7A COQ10B COQ5 CORO2A COX14 COX16 COX8A COXFA4L3 CPAMD8 CPD CPEB3 CPEB4 CPLANE2 CPNE1 CPOX CPPED1 CPQ CPSF2 CPT1A CPVL CPXM1 CR1 CRAT CRCP CRELD1 CRIPT CRISPLD2 CRYBB2 CSE1L CSF2RB CSGALNACT1 CSK CSNK1G1 CSRP1 CSTA CSTB CSTF3 CTBP1 CTBS CTDP1 CTDSP2 CTHRC1 CTIF CTNNB1 CTNNBL1 CTSB CTSC CTSD CTSG CTSK CTSO CTSS CUL1 CUZD1 CXXC5 CYB5A CYB5D2 CYB5R2 CYB5R4 CYBA CYLD CYP19A1 CYP1B1 CYP27B1 CYSTM1 CYTL1 D2HGDH DAAM1 DAB2 DAB2IP DAG1 DAP DARS1 DBI DBNL DCAF4 DCAF6 DCBLD1 DCBLD2 DCK DCP2 DCPH1 DCPS DCSTAMP DCTN5 DCUN1D3 DCUN1D5 DCXR DDI2 DDIAS DDR1 DDRGK1 DDX11 DDX17 DDX18 DDX28 DDX41 DDX55 DDX60L DEFB1 DEGS1 DEMA1 DENND6B DEPDC7 DET1 DEXI DGKE DHFR DHRS1 DHRS12 DHRS4 DHRS7 DHRS9 DHX34 DHX36 DHX38 DHX58 DIABLO DIP2B DIPK1A DIXDC1 DLK2 DLST DMAC2L DMAP1 DNAAF11 DNAH17 DNAI3 DNAJB12 DNAJB5 DNAJC15 DNAJC8 DNMT3B DNTTIP1 DOCK10 DOCK7 DOCK9 DOP1A DOP1B DPEP2 DPEP3 DPP8 DPYSL4 DR1 DRAM1 DRC10 DRC9 DSE DSTYK DTNBP1 DTX2 DTX3L DUS2 DUSP18 DUSP22 DUSP5 DUSP8 DXO DYM DYNC2I1 DYNC2LI1 DYNLT1 DYNLT2B DYRK1A E2F2 E2F4 EARS2 EBPL ECHDC1 ECHDC2 ECHDC3 ECPAS EDEM2 EEF1A1 EEF1AKMT3 EFCAB13 EHD1 EHD4 EIF2B1 EIF2B2 EIF5 EIF6 ELAVL4 ELL ELMO1 ELOA ELOVL6 ELP2 ENDOD1 ENG ENGASE ENO1 ENTPD1 ENTPD4 ENTPD6 EPB41L3 EPHB1 EPHB2 EPS15L1 EPS8L2 ERAP1 ERAP2 ERCC8 ERGIC3 ERI1 ERLN ESYT2 ETV3L ETV7 EVI2A EVI2B EVI5 EXOC2 EXOC3L4 EXOC6 EXOSC1 EXOSC6 EXOSC7 EXT2 EYA3 EZR F2RL1 F2RL2 FABP3 FAIM FAM110A FAM110B FAM114A1 FAM120B FAM167A FAM174B FAM177A1 FAM184B FAM20A FAM20C FAM216A FAM241A FAM53B FAM89A FAN1 FANCD2 FBLN1 FBXL5 FBXO28 FBXO31 FBXO33 FBXO6 FBXW5 FBXW8 FCF1 FCGR1A FCGR2A FCGR2B FCGR3B FCGRT FCHO2 FCRLB FDFT1 FEM1B FEM1C FERRY3 FGD2 FHIP2A FHL3 FIG4 FIGLA FIRRM FJX1 FKTN FLOT1 FLVCR2 FMNL2 FNBP1 FNBP1L FNBP4 FNIP2 FOXD2 FOXF1 FOXN2 FOXRED1 FOXRED2 FOXS1 FRAT1 FRAT2 FSCN1 FUCA1 FXYD5 FYB1 FYN FZD6 GADD45A GALE GALNT4 GALNT6 GALT GAS7 GASK1B GATAD2A GATC GATM GBA2 GBP1 GBP2 GBP3 GBP4 GCC2 GCH1 GCLC GCN1 GCNT4 GDE1 GDPD5 GEN1 GFM1 GFOD1 GFOD2 GFPT1 GGA1 GGA2 GGCX GGPS1 GHRL GIMAP1 GIMAP2 GIMAP4 GIMAP5 GIMAP6 GIMAP7 GIMAP8 GIN1 GINM1 GLB1 GLB1L GLE1 GLIPR1 GLIPR2 GLOD4 GLS GLUL GMDS GMIP GNA12 GNB1L GNG5 GNL3 GNLY GNPTAB GNS GOLGA8B GOLPH3L GOSR2 GP1BA GPATCH4 GPBAR1 GPBP1 GPCPD1 GPD2 GPN3 GPNMB GPR108 GPR141 GPR161 GPR27 GPR31 GPR42 GPRC5B GPX3 GPX4 GPX7 GRAMD1A GRAMD1B GRAMD2B GRAMD4 GREM1 GRIN3A GRINA GSAP GSDME GSN GSPT1 GSTZ1 GTF2H1 GTF3C6 GUCY1A1 GYPC GYS1 H3C6 H4C15 HABP4 HACD2 HACD3 HADHA HADHB HAPLN4 HAUS4 HAUS8 HCLS1 HDAC7 HDDC3 HDGFL3 HDHD2 HEATR3 HEATR6 HEBP1 HECA HERPUD1 HERPUD2 HES1 HES4 HIBADH HIBCH HINT3 HIPK2 HIPK3 HK2 HLA-A HLA-C HLA-DMA HLA-DOB HLA-DQA1 HLA-DQA2 HLA-DQB1 HLA-DQB2 HLA-DRA HLA-DRB1 HLA-DRB5 HLA-E HLA-G HM13 HMBOX1 HMGA1 HMGN1 HMGN4 HMGXB3 HNRNPC HNRNPF HOMER2 HORMAD1 HOXA9 HOXB2 HP HPCAL1 HPS3 HPS5 HRH1 HS3ST1 HSD17B12 HSD3B7 HSDL2 HSPA12B HSPA6 HSPB1 HSPB7 HSPBAP1 HTRA4 HVCN1 HYI IAH1 IARS1 ICAM4 IDH2 IDH3A IDO1 IDO2 IER3 IFI27L1 IFI27L2 IFI44L IFIT1 IFIT3 IFIT5 IFITM10 IFITM2 IFITM3 IFNAR2 IFT122 IFT57 IGFBP7 IGHMBP2 IKBKE IKZF1 IL10RA IL11RA IL15 IL15RA IL16 IL18BP IL18R1 IL18RAP IL1R1 IL1R2 IL1RAP IL1RN IL27 IL36A IL36B IL36G IL36RN IL4R IL6 IL7 IL7R ILRUN IMMT IMP4 IMPA2 INAFM1 INPP4A INPP5B INSIG1 INSYN1 INTS14 INTS4 INTS6 INVS IP6K2 IPCEF1 IPMK IPO7 IQCK IQGAP1 IRAK2 IRF1 IRF3 ISG15 ISG20 ISOC1 ITGA6 ITGAD ITGAM ITGAX ITIH4 ITPA ITPK1 ITPRIPL2 IVNS1ABP JAGN1 JAK2 JAM2 JAML JKAMP JMJD1C JMJD7-PLA2G4B JUP KANSL1 KCMF1 KCND3 KCNE1 KCNJ10 KCNJ15 KCNJ2 KCNMA1 KCTD10 KCTD20 KCTD7 KDM3B KHK KIAA0753 KIAA0930 KIAA1586 KIF13A KIF1B KL KLC1 KLF12 KLF4 KLF6 KLHL5 KLHL7 KLHL8 KLK10 KNOP1 KPNA1 KPNA5 KRAS KREMEN1 KRIT1 KTN1 KYAT3 KYNU L2HGDH L3HYPDH L3MBTL3 LACC1 LACTB LAD1 LAMA3 LAMB3 LAMP3 LANCL1 LAP3 LARS2 LCAT LCLAT1 LCP1 LDAF1 LDLRAD3 LGALS3 LGALS8 LILRA1 LILRA2 LIMA1 LIMK1 LIMK2 LIMS1 LIPN LIPT1 LITAF LMLN LMNB1 LNPEP LOC400499 LPAR1 LPAR2 LPCAT2 LPGAT1 LPIN1 LRCH4 LRFN5 LRP12 LRRC20 LRRC28 LRRC3 LRRC37A2 LRRC61 LRRC8B LRRC8C LRRC8D LRRFIP2 LSM6 LSP1 LST1 LTA LTN1 LURAP1 LXN LY6E LY86 LYNX1 LYPD2 LYRM1 LYRM4 LYSMD4 M6PR MACROH2A2 MAD1L1 MAD2L1BP MAEA MAFB MALT1 MAN1B1 MANBA MANEAL MAP1LC3A MAP2K2 MAP2K5 MAP3K13 MAP3K2 MAP3K20 MAP3K6 MAP3K7CL MAP4K4 MAP6D1 MAP7 MAPK3 MAPKAP1 MAPKAPK3 MAPKAPK5 MAPKBP1 MAPRE1 MAPRE2 MAPRE3 MARCHF1 MARCHF2 MARCHF7 MARCHF9 MARCO MARK3 MAST4 MAU2 MAVS MBD2 MBNL1 MBP MCCC1 MCM6 MCM7 MCM9 MCMBP MCOLN1 MCOLN2 MCOLN3 MCPH1 MCUR1 MDC1 MDM4 ME3 MED15 MED19 MED20 MED4 MED8 MEF2C MEGF10 MEGF9 MEPCE MERTK METTL1 METTL18 METTL21A METTL2B METTL9 MFHAS1 MFN1 MFSD1 MFSD6 MGLL MGME1 MGRN1 MGST3 MIA2 MICB MICU1 MIER1 MINDY1 MINK1 MITD1 MIX23 MKNK1 MKRN2 MLF1 MLF2 MLH3 MLPH MLXIP MMACHC MMP25 MMS19 MNAT1 MOB3C MOCOS MOV10 MPI MPO MPPE1 MPZL1 MPZL2 MRGBP MRM2 MRPL1 MRPL18 MRPL21 MRPL23 MRPL30 MRPL32 MRPL34 MRPL35 MRPL39 MRPL4 MRPL44 MRPS18C MRPS21 MRPS6 MRPS7 MRPS9 MRTFA MS4A4A MS4A4E MS4A6A MS4A6E MSH3 MSH6 MT1E MT1H MTAP MTF1 MTF2 MTFR1 MTHFD2 MTHFS MTMR10 MTMR11 MTMR6 MTO1 MTURN MTUS1 MUTYH MX1 MYBPC3 MYBPH MYC MYLK2 MYLK3 MYLK4 MYO7A MYOF N4BP1 N4BP2 N4BP2L2 NAA50 NAAA NABP1 NACA NAE1 NAMPT NANP NAPB NAPG NARS2 NASP NAT10 NAV1 NAXE NCF2 NCF4 NCKIPSD NCOA1 NCSTN NDC1 NDUFA2 NDUFA7 NDUFA9 NDUFAF2 NDUFAF5 NDUFAF6 NDUFS4 NDUFS5 NEDD1 NEFH NEK1 NEK10 NEK3 NEK6 NELFCD NELFE NEMP1 NFATC1 NFE2L3 NIBAN1 NIF3L1 NINJ1 NINJ2 NIP7 NIPA1 NIPAL3 NIPAL4 NIT2 NKG7 NLRC5 NMB NME1-NME2 NME8 NMI NMRK1 NNT NOA1 NOD2 NOL8 NOPCHAP1 NOSIP NPC1 NPIPB8 NPL NQO2 NR1D2 NR1H3 NRBF2 NRBP1 NRG1 NRIP3 NRP2 NSF NSL1 NSMAF NSMCE1 NSUN2 NT5C3B NT5DC2 NT5E NUAK2 NUCB2 NUCKS1 NUDT14 NUDT2 NUP160 NUP42 NUP43 NUP50 NUP88 NUP98 NVL NXPE3 OAS1 OAS2 OAS3 OASL OAZ2 OCEL1 ODF2L OGDH OGFRL1 OLIG1 OLIG2 OMG OPLAH OPTN OR9A4 ORC6 ORMDL1 OSBP2 OSBPL11 OSBPL9 OSER1 OSGIN2 OSTF1 OTOF OXR1 P2RX4 P3H2 P4HA2 P4HTM PABPC4 PACC1 PACRGL PACSIN2 PADI4 PAK2 PAK5 PALLD PAM PANK2 PANX1 PAPSS1 PAPSS2 PAQR4 PAQR5 PARD6A PARK7 PARP10 PARP14 PARP4 PARP8 PAX8 PAXBP1 PBX2 PBX3 PCGF5 PCM1 PCMT1 PCSK7 PCYT1A PDCD5 PDCD6 PDCD6IP PDE8A PDGFRB PDGFRL PDHB PDHX PDIK1L PDLIM4 PDP1 PDP2 PDRG1 PDSS1 PDXDC1 PECAM1 PEX11G PEX5 PF4V1 PFKFB2 PFKFB3 PGA3 PGA5 PGD PGM2L1 PHACTR4 PHC1 PHC3 PHETA2 PHF11 PHF19 PHLDA3 PHPT1 PHTF2 PHYH PIAS2 PICALM PID1 PIGF PIGH PIGN PIGP PIGR PIGX PIK3C2A PIK3C2B PILRB PIM1 PIP4K2A PIP4P1 PISD PITPNM3 PJA2 PKD1L3 PKD2 PKD2L1 PKIB PKNOX1 PLA2G15 PLAAT3 PLAGL1 PLCL1 PLCL2 PLD1 PLEC PLEK2 PLEKHF2 PLEKHG3 PLEKHH1 PLEKHM1 PLEKHM2 PLPPR2 PLSCR1 PLXND1 PMAIP1 PMFBP1 PML PMP22 PNKD PNKP PNN PNPLA3 PNPLA8 PNPO POC1B POC1B-GALNT4 POC5 POGLUT1 POLE4 POLR2J POMC POMZP3 POP5 POR PPA1 PPARG PPCDC PPFIA1 PPIF PPIL3 PPP1CB PPP1R2 PPP1R21 PPP1R9B PPP2R1B PPP2R3C PPP2R5A PPP3CA PPP3CC PPP4R1 PPT1 PPTC7 PRAG1 PRDM8 PREB PRELID3B PRF1 PRIM1 PRIM2 PRKAA1 PRKAG2 PRKAR1A PRKCA PRKCD PRKRIP1 PRMT2IP PRMT5 PROC PROCR PROK2 PRORP PRP4K PRPF38A PRR14L PRR5 PRSS36 PRUNE2 PRXL2A PSAP PSD3 PSD4 PSEN1 PSEN2 PSMB8 PSMB9 PSMD1 PSMD3 PSMD4 PSMD5 PSMG2 PTAR1 PTBP3 PTEN PTGER2 PTGFRN PTGR1 PTGS2 PTK2 PTK2B PTOV1 PTPA PTPMT1 PTPN1 PTPN12 PTPN18 PTPRM PTRH1 PUS10 PUSL1 PVR PXK PYGB QRSL1 RAB10 RAB14 RAB21 RAB23 RAB29 RAB2A RAB38 RAB4B RAB7B RABEP1 RABGAP1L RABGEF1 RABGGTA RAC2 RAD50 RAD51C RAD9B RAF1 RALB RALBP1 RALGPS1 RAMAC RAP1GDS1 RAPGEF1 RAPGEF2 RARRES1 RASAL1 RASD1 RASSF4 RBM23 RBM38 RBM39 RBM43 RBMS1 RBMS2 RBPMS2 RCAN3 RCCD1 RCN1 RCN3 RCSD1 REEP5 RELCH RELT REPIN1 REST RFLNB RFTN1 RGP1 RGPD3 RGPD8 RGS12 RGS16 RGS2 RHBDD2 RHOB RHOC RILPL1 RILPL2 RIMS2 RIPK2 RIPK3 RITA1 RMI1 RMI2 RMND1 RNASE1 RNASET2 RNF10 RNF114 RNF138 RNF144B RNF149 RNF167 RNF169 RNF185 RNF19A RNF213 RNF217 RNF24 ROGDI RP9 RPAP1 RPAP2 RPAP3 RPF1 RPGRIP1 RPH3A RPL13 RPL14 RPL17 RPP14 RPP25L RPRD2 RPS16 RPS20 RPS26 RPS6KA1 RPS6KA2 RPS6KA5 RPUSD4 RRAGD RRM1 RRN3 RRP12 RRP1B RSAD2 RSPH3 RSPH4A RSRC1 RTF2 RTL10 RTN4IP1 RUBCNL RUFY1 RUFY4 RUNX2 RWDD1 RWDD2A S100A12 S100A13 S100A3 S1PR3 SAMD4A SAMD9L SAMM50 SAP30BP SAPCD2 SAR1A SASH1 SCAMP1 SCAMP5 SCAND1 SCAPER SCARB1 SCARB2 SCCPDH SCG3 SCG5 SCIMP SCN1B SCN9A SCRN1 SCYGR4 SDC3 SDCCAG8 SDHC SEC11A SEC13 SEC23IP SEC31B SELENON SELL SEMA4B SEMA4C SENP7 SEPHS2 SEPTIN10 SERINC2 SERPINB1 SERPINB10 SERPINB6 SERPINB9 SERPINH1 SERTAD3 SETD9 SETDB2 SF1 SF3A1 SFMBT1 SFMBT2 SGF29 SGK3 SGMS1 SGSH SH3BGRL3 SH3GLB2 SH3PXD2A SH3PXD2B SHB SHCBP1 SHMT1 SHOX2 SIDT2 SIGLEC10 SIGLEC12 SIGLEC14 SIGLEC7 SIK3 SIN3B SIRAL1 SIRT1 SKIC2 SKP1 SLA SLAMF1 SLAMF7 SLC11A1 SLC12A3 SLC12A4 SLC13A3 SLC15A4 SLC17A5 SLC1A4 SLC22A15 SLC22A4 SLC22A5 SLC24A1 SLC24A4 SLC25A11 SLC25A13 SLC25A16 SLC25A19 SLC25A28 SLC25A34 SLC25A37 SLC25A39 SLC26A9 SLC27A3 SLC28A3 SLC2A5 SLC30A1 SLC31A2 SLC35A1 SLC35A4 SLC35A5 SLC35D2 SLC35D4 SLC35E4 SLC35F5 SLC35F6 SLC36A1 SLC39A11 SLC39A8 SLC41A1 SLC44A2 SLC45A4 SLC47A1 SLC49A4 SLC4A7 SLC4A8 SLC51A SLC5A3 SLC60A2 SLC66A1 SLC66A3 SLC68A1 SLC7A11 SLC7A6 SLC8A1 SLC8B1 SLC9A8 SLCO3A1 SLCO4C1 SLF1 SLX1A SLX1B SMAD5 SMAD6 SMAD7 SMAGP SMAP2 SMARCE1 SMCHD1 SMCR8 SMG8 SMIM3 SMIM8 SMPD2 SMPD3 SMTNL1 SMU1 SMYD2 SND1 SNRNP27 SNRNP35 SNRNP40 SNUPN SNX1 SNX11 SNX2 SNX20 SNX29 SNX5 SOAT1 SOCS1 SOCS4 SOCS5 SOCS6 SORBS3 SORD SOS1 SOWAHC SP140L SPACA6 SPAG1 SPAG7 SPAG9 SPDL1 SPECC1 SPECC1L SPEN SPG7 SPI1 SPIRE1 SPMIP8 SPNS1 SPPL3 SPRYD3 SPRYD4 SPTBN5 SPTLC2 SQOR SRA1 SRD5A1 SREBF1 SRGAP2 SRP54 SRR SRSF3 SSBP4 SSC4D SSPN SSTR2 ST3GAL1 ST3GAL3 ST3GAL5 ST3GAL6 ST6GALNAC2 ST6GALNAC4 ST6GALNAC6 ST7L ST8SIA4 STAB1 STAG3 STAMBP STAMBPL1 STARD10 STARD3NL STARD5 STAT3 STAT4 STAU1 STEAP1B STEAP3 STIM1 STIMATE STING1 STK10 STK11 STK17B STK24 STMN3 STMP1 STOM STOML1 STX17 STX3 STX6 STXBP2 STYXL1 SULT1A1 SULT1A2 SUN2 SUPT3H SUPT4H1 SUSD1 SUSD6 SVIL SWAP70 SYK SYNDIG1L SYS1 SYTL3 TACR2 TAF1A TAF1B TAGLN TAMM41 TAP2 TARBP1 TAS2R43 TATDN3 TBC1D16 TBC1D2B TBC1D30 TBC1D8 TBCK TBKBP1 TCF4 TCN1 TCN2 TCP1 TCTN2 TCTN3 TDO2 TEC TECPR1 TEFM TELO2 TENT4A TENT4B TES TESC TFDP1 TFIP11 TFPI TGFB1I1 TGIF1 THADA THBD THBS2 THEM6 THG1L THNSL2 THOC5 THUMPD1 TIA1 TIFA TIMCC TIMM10 TIPRL TIRAP TJAP1 TJP2 TK2 TKT TLE3 TLR1 TLR6 TM2D2 TM9SF1 TM9SF4 TMBIM1 TMBIM4 TMCO1 TMED4 TMED5 TMED7-TICAM2 TMEM116 TMEM120A TMEM144 TMEM163 TMEM170A TMEM170B TMEM176A TMEM176B TMEM181 TMEM185B TMEM216 TMEM229B TMEM230 TMEM237 TMEM26 TMEM268 TMEM50A TMEM51 TMEM60 TMEM80 TMEM87B TMEM8B TMOD2 TMX1 TNFAIP2 TNFAIP6 TNFRSF14 TNFSF14 TNFSF8 TNNI2 TNRC6A TOGARAM2 TOM1L2 TOMM7 TOMM70 TOP3A TOR1B TOR3A TP53INP1 TP53RK TPM1 TPM2 TPM4 TPP1 TPRA1 TPRKB TPST1 TPST2 TRABD TRAF1 TRAF3IP2 TRAM2 TRANK1 TRAPPC3L TRAPPC6B TRDMT1 TRIM13 TRIM14 TRIM25 TRIM27 TRIM37 TRIM4 TRIM66 TRIM8 TRIM9 TRIP10 TRIP4 TRIQK TRIT1 TRMT10B TRMT61A TRMT61B TRMU TRPC4AP TRPC6 TRPM2 TRPM7 TSC22D1 TSEN15 TSEN2 TSEN34 TSFM TSGA10 TSKU TSNARE1 TSPAN15 TSPAN31 TSPAN33 TSPYL1 TSSK6 TST TTC23 TTC3 TTC32 TTC38 TTC39C TTC7B TTC9 TUBB6 TUFM TULP4 TUT4 TXK TXN TXNDC11 TXNRD2 TYSND1 TYW2 TYW5 UAP1L1 UBA6 UBAC2 UBALD2 UBE2E3 UBE2H UBE2L3 UBE2S UBE2Z UBE3B UBFD1 UBQLN1 UBR7 UBTD2 UBXN11 UBXN2B UBXN6 UCP2 UFC1 UGDH ULK2 ULK3 UNC13C UNC45A UNC50 UPK3B UPP1 UQCC1 UQCC5 UQCR10 USE1 USF1 USP10 USP15 USP35 USP36 USP4 USP49 UTS2 UVRAG UVSSA VAMP3 VAMP4 VAMP5 VAMP8 VARS2 VASH1 VAV3 VCAM1 VCAN VCL VCP VEGFC VGLL4 VHL VIM VKORC1L1 VMA22 VMO1 VNN2 VPS13C VPS13D VPS26C VPS29 VPS35 VPS37C VPS39 VPS53 VSIG10L VWA5A WASF2 WASHC1 WASHC2A WASHC2C WASL WDFY1 WDFY2 WDFY4 WDHD1 WDR4 WDR48 WDR55 WDR6 WDR7 WDR73 WHAMM WHRN WIPI1 WLS WNT5A WT1 XAF1 XBP1 XKR5 XKR8 XPNPEP1 XRRA1 XYLT1 XYLT2 YEATS2 YIPF1 YPEL4 YRDC YWHAG ZBTB21 ZC2HC1A ZC3H12C ZC3H18 ZCCHC17 ZCCHC24 ZDHHC18 ZDHHC5 ZFAND6 ZFHX2 ZFP36L2 ZFP57 ZFP90 ZGPAT ZMIZ1 ZMYND12 ZNF101 ZNF106 ZNF143 ZNF221 ZNF235 ZNF280D ZNF396 ZNF397 ZNF398 ZNF441 ZNF496 ZNF516 ZNF589 ZNF593 ZNF786 ZNF800 ZNF823 ZNF839 ZNFX1 ZNG1B ZNRF2 ZP3 ZSCAN25 ZSCAN9 ZZEF1 ZZZ3
Column: 13059_2022_2702_MOESM2_ESM.xlsx-Table_S1-gene_id
Caption: chromatin regions (recurrent ATAC peaks) compared with all common variants (Additional file 1: Fig. S**2**)  Additional file 2: Table S1. Context-specific macrophage epigenetic states and eQTLs (related to Figs. 1 and 2). Table S2. Enhancer RNAs identified in MDMs (related to Fig. 3). Table S3. Enrichment of functional annotations in GWAS signals using stratified LD score regression (related to Fig. 4). Table S4. Immune GWAS risk SNPs within differential macrophage enhancers linking differentially expressed genes (related to Fig. 4). Table S5. Pi ratings for immune disease risk genes in macrophages (related to Fig. 5); Table S6: 164,381 ATAC consensus peaks in CD4/CD8/CD14/CD19/MDMs/iPSMs cells (related to Fig. 6). Table S7. Differential MDM ATACs upon HD vs. UT and/or LDHD vs. HD, and their status in iPSMs (related to Fig. S6). Table S8. Oligos sequences used in this study (related to Fig. 7, S7 and S9)

Paper: PMC9229144 (part 1 of 3)
